Paper: PMC8350068 (part 1 of 3)
Gene lists read by software from the paper's tables and supplementary files (Rummagene). Names were converted to human gene symbols, whatever the organism studied; row order is not kept.

Column: mmc12.xlsx-Table_S11-Unnamed_3
Caption: Supplemental Table S11
Genes (1726): GNG5, IFI16, STX4, GAK, GAPVD1, ARFIP2, PRDX3, HARS2, TSPAN14, KRT17, PSMC1, HNRNPA3, U2AF2, LAMTOR1, FLAD1, SRGAP2, RAB5B, FARS2, SRC, AGTRAP, PGK1, NDUFS1, DYNC1LI2, RPN1, LDHB, HS3ST1, SDC4, ABCC1, NPEPPS, DARS1, HEATR1, KARS1, STK3, DNAAF5, S100A10, MMS19, TUBB4B, PDIA6, DRG2, S100A8, TPD52L2, CANT1, DYNC1H1, ISG15, LYPLA1, FARSB, RTN3, GNAQ, RPL22, RPL3, VPS37C, FLII, DNAJC2, ACOT9, HADH, NAP1L4, LANCL2, DYNC1I2, ITGB6, TXN, TUBB6, SMARCD2, RPLP0, IGF2BP1, UGDH, VAT1, PLP2, ACADVL, HNRNPA1, CUL4B, SLC2A1, GNB2, RPA1, CCDC22, PANK4, EIF2B2, PPA1, EFTUD2, RPA3, HUWE1, CPNE3, RPL6, CTNNBL1, PRXL2A, NCAPD2, NAPA, TPI1, VAMP7, KRT14, COPS4, TFB2M, CYFIP1, CHMP5, PRORP, PSMD3, COMMD3, MBLAC2, PLS3, NAMPT, ANXA2, C6orf163, TSKU, PDCD6, CAV2, SACK1H, ALDH7A1, PRPF4, ITGA5, ATIC, ZPR1, TUBAL3, EXOC4, CD81, PRKAR1A, RAB1A, SERPINB12, ITGB1, STAT3, SLC3A2, EHD2, TRMT112, HTATIP2, TKFC, MCM6, CBR3, TPR, SRPX, MAGEA10, FEM1B, PSMD12, F3, SLC39A14, NACA, LGALS3BP, CYFIP2, SRI, MST1R, KIDINS220, QSOX2, EMG1, GNA13, GJB3, UCHL3, CIAO1, SLC29A1, CLIC1, ESRP1, MYBBP1A, SAR1A, KLHL17, BCL2L13, UBTF, RPL30, CLDN1, FAM234A, COTL1, MARCKSL1, HNRNPD, RPL27A, EHD4, MTHFD1, HERC4, GNB4, WDR1, TRMT61A, NPR2, NOP56, ATP1A1, FN3KRP, LMO7, ATP2B1, ANO6, TOMM22, EIF5B, DMAC2L, MYH9, VCL, LMNB1, MYO9A, GALT, HMGCL, PRKAR2A, B3GNT5, PRPS2, ATP6V0D1, RPL5, CAP1, IDH3A, NHERF1, MAGED2, DLG1, PDLIM1, PEPD, MAT2A, U2AF1, LAMC2, PLCD1, PHB2, NIBAN2, RPN2, CLTC, PTPRA, VARS1, KTN1, ARHGEF1, PA2G4, NOA1, HSPA6, RPS3, PCID2, ACSL3, USO1, PCBP2, RTRAF, ACTR3, TNPO1, PIK3C2A, TPM3, PARVA, MSN, ARF4, AP2M1, MCM2, CDH1, PSMA1, MFGE8, DHX36, BLMH, CLDN7, TSLIG3A, EIF3I, MUC19, THNSL2, SYNGR2, PTPN11, CDCP1, UFD1, ATP5F1B, SLC16A1, MSH6, CAVIN2, PAIP1, PHB1, CHMP3, FASTKD2, RAB8A, RPL14, SLC4A7, DDX3X, HMGA1, HGS, SMC4, PARK7, NCAPG, GOLPH3, CAV1, SNX9, MIF, AP3D1, ITCH, ATP6V1H, CTPS1, PLXNA1, PDS5A, NDUFS3, SRSF1, CACNA2D1, PRKDC, PSMD14, VPS35, TGFBI, ANXA3, SRP54, FAM3C, PPP3CA, PCNA, PDCD6IP, PNKP, EPS8L2, TXNRD1, MSH2, RPL28, SCARB1, UBE3C, KRT16, TOP2A, SKP1, PFKL, CPNE2, WTAP, PSMC3, PPP2R1A, PPWD1, TIMP3, LAMP1, VPS45, NDUFA5, THOC6, MDH1, ALYREF, KRT77, TM9SF3, ETFB, ABCC4, RPL13A, OTUB1, PRMT5, LARS2, GNAI2, WDR77, ADSS2, RPS17, XPO1, TP53RK, DDX1, GPRC5A, DMXL2, ADK, REEP5, FLNB, CD47, WDTC1, LTA4H, CTSA, ETFA, KATNAL2, CDK9, CYRIB, LAMA3, MMP14, DDX47, ELAVL1, ABI1, NQO1, DNASE1L1, UQCRC1, THBS1, APOA2, SUMO2, SYNGAP1, NADK2, S100A16, MUC1, GALK2, DDX6, KHSRP, FAM120A, RDH11, SNRPD3, DHTKD1, EHD1, RAP2C, GOT2, RPS10, LRRC1, TRADD, RTCB, CAVIN1, TST, VPS28, TBCE, ANXA1, SLC1A3, SNRPN, H1-5, RAB1B, NIT2, ITGA2, TUBGCP2, DBNL, LARS1, ACTN4, ARPC4-TTLL3, RPS24, VTCN1, EPCAM, LMNA, NRAS, ATP5F1C, RPS5, DCAF7, GNPNAT1, UBA6, SQSTM1, SSH3, SEC31A, PPP2R2A, TSLIG3B, RPL24, TUBB2A, CCNB1, YARS1, H3C1, RUVBL1, DCD, FUS, ATP6V0A1, HCAR2, TSPAN1, OAS1, PPP1R7, HLA-A, MET, KIF23, TOLLIP, SPAG9, DSG2, DIAPH1, G6PD, PRDX2, DNAJA2, FERMT1, CPSF2, TMEM165, PTPN1, EEF1G, ELP2, SF3A1, ATP1B3, QDPR, SERPINH1, ALDOC, H1-2, ALB, CAPN1, SHMT1, CAPNS1, LRRC8A, AARS1, RUVBL2, OAS2, ANXA8L1, TKT, TRIM25, RCL1, ARHGAP1, RPRD1B, RPS25, MGAT1, POLD2, TXNIP, PPP1R13L, NT5C2, TUBA1C, HTT, MINK1, SMC2, RRAD, PSMB3, BAG2, PPP1CB, LONP1, SERPINB1, TRMT6, RHOA, DYNC1LI1, SEC24D, TUBA1B, PARP12, MAPK8, NDUFB10, HTRA1, ATXN10, TINAGL1, TUBA1A, ACTL6A, TRAP1, DEK, PTPN12, PKP1, CCNYL1, NME1, CTNNB1, RECQL, HNRNPDL, PSEN1, SNRPE, PTBP1, HSDL2, SRSF2, LGALS1, TUBB, ADAR, IFIT3, THOP1, NUDC, SLC7A5, SSR4, EIF4G2, SLC26A6, RHEB, OAT, DPP9, PSMD10, NCAM1, MPZL2, DHX29, PCDH1, XPOT, SERPINB6, ADRM1, PSCA, TYMP, ICAM1, PSMA4, AP2A1, MOGS, COL4A2, PRDX6, CD9, MPZL1, PPP4C, RIC8A, ATL3, UPF1, H2AX, RPL23A, DDX39B, ASNS, ERH, PDIA4, ANXA8, HSPA5, HNRNPF, CAD, PLPBP, S100A2, GRHPR, HMGA2, TSPAN4, USP8, PFDN5, DNAJC13, DERL1, HADHB, MRE11, PSMB10, IGF2BP2, UBA2, PRDX1, SDHA, NARS2, EIF5A, AP1B1, H1-4, UBE2L3, CAPZB, MYO1E, PGRMC1, EXOC2, ACTR10, RRAS2, YWHAG, NUP98, FUBP1, GSTZ1, MCM7, SAE1, TRDN, ETF1, KRT19, NXF1, AP1M2, GOLIM4, FTL, BZW2, IDH2, NAGK, CLIC4, CXADR, NXN, DHX9, IFI44, TIMM44, RAC2, HEBP2, HSPA4L, MYADM, NUP93, CDC42, RPL11, KCNN4, ACLY, SLC16A3, IFITM3, USP10, SYNCRIP, MCAM, LRRC59, NELFB, C1R, PPP1CC, PLK1, HINT2, EIF2AK2, NAE1, EEF2, UCHL5, ALDH1B1, MYL6, TMCO1, NEU1, GOLGA2, RAB10, CD14, RSL1D1, PNPT1, ACO1, XDH, C1QBP, HRNR, GLO1, SMS, CKAP5, KRT6A, DNAJB1, RRM1, MCCC1, LDAH, SCFD1, ANXA11, PSMD6, AKR7A2, STAM, ST14, UTRN, UXT, EVA1A, EIF3C, RPS2, SET, DYNLL1, DKC1, HSPG2, PI4K2A, SSRP1, DDX17, CSE1L, SKIC8, TUBB3, NMT1, TCP1, LUC7L2, IFIT5, COPB2, PACSIN3, MAL2, PGRMC2, CSTF3, CTSF, FGFBP1, PANX1, ALDH1A3, PSMG1, ACP1, PLSCR1, EFR3A, TACSTD2, AP2A2, PARP9, DDX46, TRMT1, BABAM2, STX7, TRIP12, ADAMTSL4, IPO5, NAPRT, CFL1, RPL10, STRAP, RACGAP1, PABPC1, GOT1, P3H1, HP1BP3, SNX4, XRCC6, SNX1, TRA2A, HNRNPL, XRCC5, EPS8, SLC25A3, AASDHPPT, MYO6, XPNPEP1, VPS29, PCYT1A, NCSTN, NEDD4L, SRSF7, ATP2A2, ACSL4, PGD, TARS1, RAB34, QSOX1, PSMC5, FLOT1, SEMA3B, RNPEP, EIF3E, NOTCH2, ANXA6, NAA15, TPM2, TARDBP, STOML2, FOXRED1, CTPS2, CUL4A, PRMT1, ASS1, SMUG1, TRIM22, RPL19, TM9SF2, USP9X, MAPK1IP1L, ORC4, GLB1, SUSD2, GAPDH, STXBP3, HAT1, TUFM, CTSH, ACTR1A, SLC26A2, CCAR2, TMEM43, NAA30, HSPA9, CNOT7, KRT2, MTA2, ATP5PO, CTNNA2, FH, CNDP2, PSMA6, ITGB8, GLRX3, POTEE, NUCLEOLIN, DGKA, SERBP1, TCP11L1, IFIT2, RPS26, FLNA, HSP90AA1, OGT, RRAS, RHOG, RPS6, LYN, EXOSC4, BAX, LRRC57, WARS1, ACO2, ANXA5, LSR, RPLP1, LDHA, SNRNP200, EIF2S3, EMC2, AGRN, YIPF6, VDAC2, KIF5B, PFDN2, SCRIB, MCAT, AMPD3, CHMP4B, OXSR1, RPS7, MVD, DSG1, DERA, IFIH1, TPD52, KIF11, CSTA, EPHB4, PABPC4, TALDO1, GATD3, SORD, MRPS27, EPHA2, RPL23, DSG3, GANAB, BCCIP, C8orf82, TMOD3, HSPD1, MYH10, CHAF1B, S100A9, HIC2, DUSP23, CYB5R3, PTK7, PREP, TNPO3, CPNE8, GMPS, TARS2, ARF5, BAG5, CAPZA1, TVP23C, FASTKD4, SLC25A5, ATP6V1G1, PROM2, NUCB1, PRKACB, CTSD, SBSN, FKBP4, SEH1L, PLXNB2, NCAPG2, GBA1, MED23, MEMO1, RAB21, USP24, EXOC5, DBN1, CSK, TXNL1, PGAM1, OSBP, HSD17B12, SUCLG2, IARS2, PLCB3, USP5, HPCAL1, PCYT2, RAP1A, SCAMP1, OLFM4, KRT9, UAP1, GRK2, EIF3B, HNRNPU, CLDN4, LNPEP, NDUFS2, YKT6, ELMO3, AKR1B1, GSK3B, AHNAK, SLC16A2, COASY, HYCC1, ABCE1, ARL1, CKAP4, IMP3, PTPMT1, SLC38A2, PPP2R5C, SDHB, KYAT3, MX1, COPS3, RPL31, CIT, SLC1A5, LGALS3, NOP9, RAP1GDS1, GSTO1, RFC2, DCTN1, NDFIP2, ARPC5, ATP1B1, CUL3, ARPC3, TTYH3, PDK1, NT5E, RPS20, PRPF8, CAPN2, NNMT, HNRNPA2B1, UBR4, PCK2, STEAP4, PFN1, PRSS23, BAG3, APRT, CSRP1, MARCKS, VTA1, CHP1, EIF2S1, GPS1, SLC30A1, ELAC2, CCT3, TPT1, HLA-DRA, GNG12, G3BP2, HNRNPH1, PPAT, POLR2E, BLVRB, RAP2B, LIPG, CDH13, UBA1, TMBIM1, SFPQ, OPA1, EPRS1, ARFGEF1, PAICS, AP2B1, PKP3, GNAI3, KRT13, PPP2CA, RSU1, SDCBP, VPS37B, ZC3HAV1, RPP40, PEF1, PUS1, LAMC1, SNX2, CST4, SLC25A11, RPL7A, SPTAN1, RCC2, MYCBP2, SERPINB2, RALA, CLPP, NUP43, RPL10A, CAPRIN1, NME1-NME2, CMTM6, GNAI1, SUB1, RAB2A, SAMD9, VAMP3, MOB1A, NUDT21, RAN, H2BC14, DNM2, CPNE1, DLAT, GSN, TOM1, PSMC2, MVP, CLU, TUBGCP3, TRIM28, OAS3, RAB27B, SF3B1, PARP14, HMGCS1, PPP1CA, EIF3M, FLOT2, RPL17, ALOX15B, DDB1, GFUS, APEH, HNRNPK, PSMB4, IPO9, PAFAH1B1, BROX, PDHB, PSMD7, RAB6A, IMPDH2, DNM1L, M6PR, EIF4A1, PSMD1, GYS1, RBMX, MAP3K20, NPM1, ST13, PSMB1, RPS13, RIN1, TLN1, ARF1, SYNE2, PPIA, MEAK7, YES1, LANCL1, S100A11, GTPBP1, EIF3F, SMARCA5, PLEC, VCPIP1, PSMA2, SEC22B, PLD3, RPS4X, TGOLN2, RANGAP1, SF3B3, SNX6, RACK1, ILF2, CORO1C, ACSL1, S100A14, SH3GLB1, PGM3, GART, USP14, RAB23, RPS16, KHDRBS1, EHD3, CUL2, FDXR, STK24, RBBP4, UGP2, KRT1, CCT7, RAB5C, LAMA5, FASN, GMDS, ACTA1, VRK1, PTRH2, ACTR2, DPYSL2, SLC1A4, PSMD2, MRPL38, CTNNA1, ALDOA, HADHA, EGFR, G3BP1, RBBP7, NSUN2, CAND1, PRNP, HSPA8, ME2, SRSF3, ATP6AP2, ATP6V1A, CLDN12, PSME2, PICALM, ENO1, CALM2, ALCAM, BYSL, CNP, GET3, CTTN, PYGL, STXBP2, AHCY, SRSF4, KRT18, PUF60, QTRT1, RTN4, SEC13, PFAS, PALS1, DIMT1, PAFAH1B2, GPX4, NARS1, NPLOC4, RPL8, ALDH18A1, ESYT1, CADM1, VANGL1, MYO1C, DNAJA1, GLUD1, MYO1B, YWHAZ, SMCHD1, FAS, NIPSNAP2, RPS8, PRPSAP2, ZYX, PSMD5, LARP1, ALDH9A1, APOE, TNIP1, EPS15L1, EPB41L2, TMED10, RAC1, LIN7C, SCRN1, RAD23B, COLGALT1, FN1, CRABP2, GSTP1, PDCD10, EIF3D, RPS3A, SF3B6, RPS12, PSMA7, HNRNPC, PRIM2, H2BC21, H2AC6, ELP1, PTGFRN, UFL1, ARL3, RPL4, RAB13, DSP, PSMA3, SEC24B, GFPT1, RPS15A, DCPS, ALPP, ARPC2, SNAP23, HSPA1B, ACTG1, MT-CO2, PSMA5, ATP6V1E1, RAB18, GDI1, PDHA1, MAPK1, MVB12A, LRPPRC, EDIL3, RPL27, PLIN3, PMPCA, EIF4G1, UBQLN2, DDX21, SFN, TRIM23, RPL21, KRT8, RECK, SEC23B, PARP1, NRP1, KRT73, CNOT1, SPTBN1, RNF213, ESD, CDH3, SND1, STIP1, SERINC1, TSG101, ITGA3, GPX1, KDM2A, SMC1A, TMEM109, COG5, ILF3, OLA1, AIFM1, PRSS8, TEP1, NOL11, GNL1, RPL29, EEF1B2, ACTBL2, ACOT1, LRRC40, CD82, UBXN1, COPE, YWHAB, CD44, PTPRF, HNRNPR, CDC37, AHSA1, HDAC1, GPI, TPP1, CLIC3, COPG1, ITGB4, AIMP2, EIF3H, KRT81, PSMG2, RNH1, ARRDC1, CTSB, IDH3B, FKBP5, PPIB, DCTN5, DARS2, GMPPA, BAG6, MAP4, NAA50, FBXL18, GNAS, NSF, LAMB2, YBX1, AK4, EIF3G, PGAM5, ARCN1, EIF3A, PRPF19, EIF4A3, UNC45A, PBK, GPR107, RPL18, SNX33, RAB14, HM13, ECPAS, RAB7A, GLIPR2, SUGT1, CHMP4A, HDLBP, PPP4R1, CD59, NPM3, VCP, SERPINE1, FTH1, HSPA4, PPP2R5D, MTOR, SAMHD1, IARS1, RRM2, CMAS, AP1G1, PSMD11, MDH2, AKAP9, ITGAV, GNE, RPS27, MTAP, TNFAIP2, GFM1, IFIT1, TMEM106B, OCLN, SETD3, CCDC80, NAP1L1, ZDHHC5, MYOF, PSMC4, TGM2, PDXK, CDK5, PSMC6, ADGRG1, TRAPPC3, SEC16A, HLA-B, B2M, TOP1, RALY, MAPK3, ECE1, PLOD1, BMP1, HNRNPH3, AP1S1, NPC1, TMED5, LYZ, UBB, DIP2B, COG2, TOMM70, NDUFS8, PRDX5, MTREX, H2AZ2, CCT5, ACOT7, VNN1, SH3BP4, COL17A1, GBP1, MYL12A, RPSA, CNOT12, PTGES3, ACSS2, IST1, SCAMP2, TBCB, KLC1, MRPS35, NONO, HGH1, GAA, IPO4, PUS7, MCM3, DYNLT1, CDA, GNAO1, ATP2B4, LAMB3, ERBIN, MATR3, XPO6, ARPC1B, CHMP6, ACAT1, JUP, FLG2, COG3, HSD17B10, PCBP1, UPP1, CCT8, LAMP2, NCEH1, C3, RPS11, TJP2, ABRACL, PRPSAP1, POLR2H, PLOD2, CD63, PKM, DAG1, EEF1E1, PTGES3L-AARSD1, KCTD12, EFHD2, RPL7, PAFAH1B3, TBC1D2, PLAU, COPZ1, EIF5, TPM1, CAPG, SERPINB5, DHX15, UMPS, FSCN1, CHMP1A, HDHD5, FXR1, PFKP, CCT6A, PTPN2, SRPRA, MTPN, DIS3, RCC1, HYOU1, TUBA4A, GMPPB, CBR1, DCXR, GDI2, F11R, H4C1, AKR1A1, TUBG1, CALML5, PDIA3, EIF2A, AMY1A, MCM4, ADH5, IPO7, GRWD1, ACAD9, HSPH1, GNB1, ARF6, BSG, SETD2, TM9SF4, DDX19A, RAP1B, ALDH2, P4HB, COMMD9, HNRNPUL1, NEDD4, RANBP1, CORO2A, VASP, LAP3, CANX, MPST, TIMM50, FABP5, PTPRE, ATP5F1A, SLC35B2, CNOT9, VPS36, LPP, OSTF1, RPLP2, RAD50, CBX3, PRKAA1, CD2AP, PATL1, SEC23A, VPS26A, RDX, RTCA, SQOR, ABCF1, RPS23, NPTN, CASK, PEBP1, DDX60, PHGDH, ARHGEF39, RAB11B, HNRNPAB, EEF1D, PMPCB, ANXA7, SLC5A3, SARS2, NIT1, SLC9A1, NDRG1, BAIAP2, PDP1, KRT10, SAA1, BLVRA, PSME1, PAAF1, SNRPD1, UTP15, WDR36, SERTAD2, OXCT1, TTLL12, SRP72, PSMD8, HDAC2, PRPF40A, PTGR3, EIF2S2, CTSZ, DYM, PTGES2, DECR1, ABCG2, LASP1, SNRPA1, EIF4H, TPBG, SMC3, IGSF8, XPO5, DDX27, HNRNPM, SUCLA2, IDE, GALNT3, HELZ2, EIF6, BANF1, TBCD, TTI2, OGFR, FAHD2A, GCLM, SNRPF, SHMT2, CD109, SCAMP3, AXL, DDX5, RPS14, UXS1, ANXA4, CCT4, SACM1L, FBLN2, NUMA1, PGM1, PDPR, BASP1, MCTS1, NSFL1C, SH3GL1, FARSA, PCMT1, COPB1, HSP90B1, USP7, UBA5, IDH1, ADAM10, PKP2, HCFC1, KYNU, ACTB, RAE1, MAP4K4, PYGB, ITGA6, SF3A3, TAGLN2, DDR1, EEA1, AIP, SLC44A1, TRIM16, KRT5, RPS18, HLA-DRB1, H2AC14, CS, RARS2, IFI35, STAT1, RIGI, CTNND1, ARPC5L, ATP6V1B2, DPH5, MELTF, RPL9, RPL18A, EFNB1, YWHAE, CLTA, USP39, TFRC, CLMP, GET4, PPP2R5E, NANS, KPNA2, YWHAQ, EIF3L, PDLIM7, LETM1, STUB1, ALPG, ACADM, SERPINC1, MACROD1, CRYZ, RANBP2, ACTN1, ADD1, ARHGDIA, COPA, EPHB2, WDR11, SNTB2, GALK1, RPS9, APMAP, BCAM, NCKAP1, H3C15, DCTN2, API5, SPINT2, PURB, CKB, COPG2, ZW10, CCT2, GFPT2, GPC1, VDAC1, PFN2, ETHE1, STOM, AP5Z1, SYPL1, RP2, GSDME, VIM, CASP14, PODXL, H1-0, MARS2, NCBP1, NOP2, CST1, SLC44A2, PPL, AP3B1, THBD, ZMYND8, WDR82, SRP68, DDT, MED1, KPNB1, SLC6A6, ASAP2, VPS4B, LRRC47, EWSR1, UQCRC2, ANKRD34C, PYCR3, PSME3, B4GALT1, RAB31, DMD, PSMD13, PML, PDLIM5, GNB1L, IQGAP1, PRKAG1, DRG1, SRM, DNAJC7, S100A6, STX8, MAVS, PAK2, HSPB1, CTBP2, HSP90AB1, SNRPD2, NFKB2, PYCR1, GNA11, DTYMK, SEC24C, TNS3, PITRM1, ILK, ANKFY1, EZR, MACROH2A1, BUB3, RARS1, TWF1, FEN1, PPME1, GCN1, SUPT16H, NOP58, SPR, POLR2A, DDX20, KRT78, CPSF1, RAB8B, RPL15, GLT8D1, IGF2BP3, GIPC1, RPL13, GOLGA7, RPL12, CPM, SCARB2, AP3S1, SIRT5

Column: mmc2.xlsx-Table_S1-Unnamed_38
Caption: Supplemental Table S1
Genes (1909): ECE1, NOP9, PITRM1, RRAD, FASTKD2, PFDN2, PDLIM7, CHMP1A, KHDRBS1, MRPS35, TUBA1C, NOL6, RAB31, ATP6V1B2, BAG5, ZMYND8, CPNE3, MFSD6, MCAT, CHD4, LAMC1, GNAI1, MYOF, FUS, DGKA, SRM, IARS1, SLC3A2, PTPN2, FAM3C, EPHB2, ACP2, MUC5B, SDHB, EIF2S2, PSMA1, STAT1, FSCN1, SUB1, ATP5F1B, B3GNT5, UTP15, PDPR, RAB18, YWHAE, ITGA6, SERBP1, AP5Z1, SF3B3, CDH3, ITGAV, G6PD, STAU1, FDPS, CAPN1, HLA-A, PDCD6, GSK3B, MCM7, RIC8A, PTGR3, RUVBL1, DNM2, RPN1, SRPRB, BSG, TUBB3, MMS19, MSN, PIK3C2A, GALK1, EIF6, PANK4, DDX21, SEC23B, TMEM119, VARS1, VPS29, ARPC3, MX1, LIMA1, TGFBI, HM13, CHMP3, GOLIM4, LGALS3, LRPPRC, DYNLT1, DDX1, MYCBP2, WDR4, EWSR1, CHMP5, HNRNPH1, ELP2, TOLLIP, TNFAIP2, PGK1, BZW2, MINK1, OGFR, OGT, SLC4A7, GLO1, U2AF1, SLC43A3, CLDND1, RPS12, G3BP2, CLDN7, PSMC1, UBE3C, EFR3A, EMG1, RPTOR, EIF4E, TOMM22, PLAU, PARP1, RPS14, OPA1, ATP6V1C1, CCDC80, VCPIP1, CMTM6, FBLN2, C6orf163, VTI1B, ADD1, INPP1, MED23, BABAM2, BASP1, HDGFL2, AMPD3, ATP1B1, SBF1, ITGB8, USP8, RAD50, ARHGEF2, TUBB, ARL1, THBD, PARK7, RPA1, SEC13, H1-5, HDAC1, NOA1, RIGI, COASY, GNPNAT1, HS3ST1, ILF3, EXOC6B, DPH5, LMO7, SLC38A2, MACROD1, ANO6, WNT5B, DRG2, DTX3L, GALNT7, PCYOX1, EZR, SACK1H, SAE1, DDX27, SFN, NPTN, RPS19, UBA5, HIC2, VANGL1, OGDH, IFIT1, TRAP1, MAP4, VPS25, NSFL1C, SOD2, LRRC8A, RANGAP1, PCDH1, MGAT1, TSG101, MST1R, ALOX15B, NPC1, RPN2, SLC1A4, NXF1, MYO1B, EIF4G1, SERTAD2, MAVS, INTS15, LARS1, EPHA2, SQSTM1, ARHGEF1, DDX3X, IFI44, EIF3G, PRPSAP1, PMPCB, THNSL2, NEDD4, DPYSL2, CSK, EIF3F, TIMM44, SRSF2, PRMT1, RPL18, KRT14, LTA4H, ITGA1, TNS4, PURB, RNPEP, YWHAQ, BLVRA, ZC3H4, GJB3, FEN1, TBC1D4, KCNN4, GPI, TRMT112, AHSG, TBCD, SEC31A, GPS1, NCAM1, PPIA, CHMP4B, ANLN, KRT2, ABCC4, PLXNA1, VPS37C, RPS23, HTATSF1, MGAT4B, OXSR1, GMPPB, DNAJA1, SLC26A2, POLR2B, OLA1, MTREX, SND1, PLPBP, DNAJB1, POLR2E, SF3A1, RAB27B, DNAJC13, EXOC5, SLC7A5, HSP90B1, SKIC3, ARPC5L, PPP2CA, NMD3, CROCC, VPS26A, TJP2, CDH1, HSPH1, PEBP1, GOT2, PSMC6, PSMA2, RPS4X, SPTBN1, VPS26C, TALDO1, LANCL2, ARCN1, PSMB10, UGP2, APP, TRADD, CCT3, GDI2, HDLBP, ITGA5, DIS3, LAMTOR1, LSR, AP1S1, NDUFS1, SRPK1, SMARCA5, VAMP7, P3H1, ITGB1, GSTO1, ALDH3B1, PTPRA, BCCIP, SPR, ACAD9, HNRNPK, TSN, PREP, GNAS, EIF5A, PCBP2, NIT2, ACTN1, RTRAF, ATL3, MCM4, ABCE1, FLOT1, RAB34, PWP2, HNRNPA3, VDAC1, ARHGEF39, CDK5RAP3, PDXK, EXOC2, PCID2, CCNB1, CTNNA1, NPEPPS, TMEM106B, ACTL6A, LIPG, ALPG, DNAH2, CTTN, SORD, EIF2B2, ME2, ZC3HAV1, CNOT9, MYBBP1A, STAM2, NSF, SNRNP200, EEF1G, SNX33, COMMD3, CLU, NFKB2, KRT1, PDIA6, RPS3, ELMO3, TNFSF10, CHP1, RAP2C, FH, SUPT16H, FDXR, GNAQ, KIF11, GSTK1, MAP4K4, IDE, UAP1, GLB1, PSMB3, RECQL, MYH9, PGAM1, LANCL1, GOT1, COPS2, LCMT1, MAPK1IP1L, CASP14, VNN1, RNF213, TNS3, NAPRT, LYN, USP48, YARS1, STOM, ATP6V0A1, CALML3, CTBP1, PPP2R5D, ACTBL2, MRPS27, TCOF1, PGRMC1, USP7, HSPA12A, NMT1, UCHL3, LRBA, DARS1, P4HA2, ARRDC1, RPS7, TARS1, CARM1, ABCG2, DDR1, GPX1, RAP1A, VASP, NAA10, CD151, SYNE1, EIF3H, UBE2N, PSMB4, STX8, CAVIN2, MYO1D, FLG2, UBR4, SNRPD1, BAIAP2, SRP14, PSD3, SUSD2, HNRNPU, MCM2, RPS6KA3, IGF2BP3, C5orf15, JUP, HNRNPC, SLC1A3, CPNE8, DIP2B, ATP6V1E1, CST4, SLC1A5, EHD1, FAM120A, IFIT5, DHTKD1, PRDX1, DNAJA2, SDCBP, CMPK1, EIF3M, BCKDHA, HMGCS1, SCFD1, KRT13, EIF4H, HSP90AA1, GAA, COPS4, EHD4, CLIC1, DMD, UXS1, FMNL2, RPS11, CBX3, MOGS, PGD, RPS18, SUMO1, FLNA, ARF6, RPS3A, AASDHPPT, CUL4A, H2BC14, TFG, DNM3, MRE11, GANAB, WDR82, ACTR3, IFITM3, MYH14, MPRIP, ETHE1, CADM1, PEF1, GLG1, IPO4, LYZ, INPP4B, SMUG1, MTHFD1L, ARF4, LMNA, BTN2A1, PDHB, GART, MAGED2, MDH2, NANS, TXN, USP47, RAD23B, ITCH, ESYT1, SRI, SRSF1, CPM, PACSIN2, GNAI2, CUL3, DIMT1, GNG12, LARS2, PRMT5, ANXA11, RPL23A, TOMM34, DCXR, SERPINH1, ARHGDIA, PHTF1, UEVLD, TFRC, NIT1, ABCF3, RAB21, PHB2, PPP1CC, GNL1, SMC4, MAPRE1, XPOT, CTSF, UQCRC2, MPZL1, CC2D1A, LRRC57, AHSA1, DUS3L, SSH3, AIFM1, KRT16, PFKM, HNRNPUL1, SAMHD1, SSR4, ELAC2, MEMO1, PCMT1, APOA2, CTSH, NAP1L4, PARVA, CSRP1, RPS6KA1, PML, CTSV, TRDN, STIP1, HINT2, AP2A2, UGDH, IPO5, RPLP1, YIF1A, YWHAZ, STAM, SFPQ, RPL7A, SYNCRIP, RRM1, HSD17B10, ARPC5, LPP, YWHAH, AP3S1, PPP2R5C, SKIC8, RPS17, HMGCL, PTBP1, GDI1, BYSL, TMSB4X, ETFB, ACTR2, TPP1, ANXA6, LONP1, AK4, CLDN12, TMED5, FBXL18, RBM4, IST1, TOM1, SET, BCAM, PPA1, ATP5F1A, RPS27, ANKRD34C, ANKFY1, PPP1CA, UBAP2L, RAP1B, PSMA7, C4orf17, SECTM1, PSME2, LMNB2, NHERF1, EPB41L1, XPO7, DDX6, IWS1, S100A2, NT5E, AP2A1, IFI35, H3C15, SMC2, AGL, KRT9, CHMP6, COL4A2, KRT4, HNRNPL, DBNL, PUF60, FTL, PAFAH1B2, GPRC5A, SF3B6, APMAP, XPO5, DNAJC7, PDIA3, ZMPSTE24, FAS, PLXNB2, CANX, SERPINB12, SMS, RPS5, CXADR, HYCC1, SNRPD3, NOL11, EIF4A1, SRP72, PCBP1, ALDH9A1, CCDC22, KTN1, SCARB2, NDUFS3, MFGE8, PPIB, AGRN, ALDOA, RAB1A, PVR, ATP6V1H, MMP14, DARS2, FXR1, IFIT3, RTCA, CLDN1, ATP1A1, EPS8L2, TRMT5, ARL8B, XPNPEP1, ACTN4, ITGB4, RPRD1B, MT-CO2, PAIP1, PFN1, ACAT1, EIF2S3, RABGAP1, GALNT1, SLC5A3, SYPL1, PDS5B, CCNYL1, EIF3E, NAA30, CTSA, TYMP, TUBA4A, NEU1, RAB7A, ZPR1, GRWD1, VPS37B, S100A10, APEH, SLC29A1, FERMT1, CPNE1, SPTAN1, HLA-F, CAPNS1, PYGB, SLC25A3, SLC16A2, GFPT2, TUBGCP3, PPP2R1A, NCKAP1, PRPF8, C9, SIRT5, RPL8, LYPLA1, RECK, IBA57, CLUH, GOLGB1, PSMD2, COPG2, HNRNPA1, RPL19, FN3KRP, TLR2, SMCHD1, TRIM16, MAPK3, GALNT2, RPL6, EEF1D, ALDH18A1, EGFR, MELTF, PABPC1, VPS4B, RTKN, SETD3, LAMB3, PHGDH, ATP5PO, PSMD6, KIFC1, DNM1L, B2M, KRT10, CD47, ANXA2, CD46, FARSB, SMC3, SNX6, NPLOC4, TSPAN1, RCC2, MCM6, TARS2, TPI1, COPS3, HMGA1, LRRFIP1, ACADVL, TUBAL3, SLC16A1, IDH2, NXN, CPSF2, AIF1L, PTGFRN, DLG1, RHOG, MED1, UCHL5, STK38, TEP1, NUDC, PEPD, GAK, IMPDH2, LGALS3BP, RP2, C4A, AP3D1, AP1G1, EIF3D, PPAT, MAT2B, PROM2, IPO7, AXL, TSLIG3A, DNAAF5, EEF1B2, DHX9, PRDX6, PTGES2, NAPA, CCAR2, NPR2, SERPINB5, SNAP23, SERPINC1, CCNY, RPLP0, CCT4, PRXL2A, BROX, RRAS, LRRC1, TSPAN14, CALR, EHD2, INF2, TRMT1, UNC45A, P4HB, ACAA1, RPL21, TST, EIF3L, PRKAR1A, PSMC2, GMDS, NELFB, SDHA, ALDH3A2, ETF1, PARP14, TBCE, KARS1, NEK9, MET, SLC16A3, IPO9, LASP1, OAT, CACNA2D1, SARS2, CDA, ATP6AP2, MVD, PRSS8, PTPRE, KHSRP, USO1, EIF3I, PLEC, DDB1, KRT78, EPS15, KLC1, UBA2, XRCC6, SCPEP1, STXBP2, ACO2, RAB5B, SNX9, UBXN1, TPR, SNX1, ARL3, LAMP2, ALCAM, FARSA, AKR1A1, HSPD1, PLCD1, NOTCH2, TJP1, CANT1, SLC35B2, NOP2, SRP54, UBTF, TMED10, CD9, ALDH2, GIPC1, GSPT1, GGCT, UBA1, PLAA, RAB8A, UMPS, GAPDH, SVIL, TUBG1, USP14, DPYSL3, UPP1, EIF3B, TRIM28, DIAPH1, PABPC4, FN1, AIMP2, TUFM, GNB1, HEG1, DNAH8, SSRP1, CCT7, CMAS, UTRN, ATP2B1, PANK1, ASNS, STX12, TNPO1, ESRP1, LLGL2, EIF2AK2, RPS15A, HSPA4L, DERL1, RAP1GDS1, CD109, ALDH1A3, PATL1, CALML5, KCTD12, EIF4G2, GRHPR, PI4K2A, DNAAF10, SHMT2, PSCA, CAND1, YWHAB, MEAK7, MVB12A, ILF2, HLA-DRA, LDHA, HNRNPDL, NUP93, HSPA8, FLG, CD44, CYFIP2, RAB2A, DDX60, CAPZB, HCAR2, ADK, RPL29, RELA, M6PR, RAB11B, RPL32, COL17A1, KRT18, HUWE1, IGF2BP2, RPL10, PIP, NT5C2, PRDX5, TNIP1, NUP205, SERPINB1, FABP5, RTCB, NUDT21, PGM3, DPP9, PPP1R13L, RARS2, NARS2, THRAP3, AHCY, GET4, NDRG1, PRPF31, NDRG3, ANXA5, RIN1, RPL31, STRAP, HLA-DRB1, CDCP1, ACOT7, CD14, UQCRC1, ISOC2, EFTUD2, ARFIP2, SNX4, DSP, CPSF1, PPCS, SERINC1, NBN, ZDHHC5, C1R, PSMC5, EFHD2, YKT6, DDX46, SHMT1, GNB4, VPS36, EEA1, PAAF1, CCT8, ATP6V1A, TM9SF2, HIBADH, MYO1E, TOMM70, RARS1, SYNE2, PDIA4, ZNF487, TRMT61A, RAB23, CBR1, AARS1, KRT8, ANGPTL4, EPS8, SLC25A5, HNRNPA2B1, HEBP2, PSMD8, RPL7, KYNU, RUVBL2, YBX1, PARP4, STX6, EXOC4, RO60, COG3, NCAPD2, SPINT2, AP3B1, BCAR3, RPL5, ABCC1, GBP4, DBN1, PLP2, PAFAH1B3, POLR3C, POLR2A, S100A8, DHX15, RPL22, MTHFD1, ITGA2, EIF4A3, MUC1, PDS5A, TMBIM1, CSNK1A1, SH3BP4, CAPZA1, ADAR, NDFIP2, PAPSS1, PRORP, KRT19, RTN4, TAGLN2, SNRPE, ABCA13, PSMD7, VPS45, NAP1L1, EFNB1, RPS2, RPL3, RPS25, RPL10A, PPL, GEMIN5, SEH1L, ACLY, CORO1B, F11R, TCP1, ARPC2, RDX, THUMPD1, OXCT1, KIF5B, LIMS1, CNP, SRC, CSE1L, NRBP1, HNRNPAB, NNMT, GNA14, TUBB8, LAMA5, PTPN1, RSL1D1, SCAMP1, SRGAP2, SUCLA2, MACROH2A1, NAA50, EIF2S1, PKP1, ACSL3, PTK7, GCLM, SLC9A1, RAB1B, SERPINE2, CFL1, DUSP23, TM9SF4, DYNC1LI1, HADH, HYOU1, MCAM, TACSTD2, CYC1, PRSS23, AIMP1, NUMA1, PCNA, WDR13, DYNC1H1, OSBP, ADRM1, WDTC1, UBA6, CPT2, NQO1, KYAT3, RAE1, SIAE, POP1, PTPN11, ADSL, RCL1, TSLIG3B, HPCAL1, G3BP1, PAFAH1B1, VCP, PPP1CB, VPS28, GPC1, FAM234A, HSPB1, SEMA3B, PSMD11, HSPA4, DCTN5, NPM3, XDH, CLIC4, RNPS1, POLD1, PKP3, MSH2, CAPN2, DDX47, EPCAM, HADHA, SEC24C, GBA1, CUL2, PSMA6, TUBB4B, COPB1, IFIT2, LMNB1, CTPS2, NEDD4L, IMP3, HNRNPM, GPX4, VPS11, AP2M1, EIF2B3, PSMA3, HELZ2, CTBP2, CST1, CLIC3, LNPEP, PARP12, CYRIB, TMEM165, DCUN1D5, PAPSS2, PICALM, RPLP2, PALS1, GNG5, IARS2, IGSF3, MARS2, CORO2A, ADH5, TARDBP, USP9X, HNRNPH3, POLR2H, RNMT, MAP2K2, CHMP4A, HLA-B, MSH6, ATP1B3, SCAMP2, PRDX2, PPP2R5E, GNA12, ANXA4, CKB, ATP6V0D1, TRRAP, KRT6A, KRT77, IFI16, DSG2, KRT5, HCFC1, SH3GL1, FTH1, RAB35, ETFA, IFIH1, CD81, GTPBP1, CLTC, ZW10, CASP8, LAMB1, SKP1, TSPAN4, CYFIP1, TMED4, SNRPD2, NAGK, DRG1, ABRACL, RPS26, SSBP1, ACSS2, VCL, EEF2, TRIM46, ORC4, ICAM1, OLFM4, DCTN1, VAMP3, PACSIN3, MCM3, NSUN2, DNASE1L1, CAV2, SLC25A11, STEAP4, C1QBP, PAK2, ACADM, METTL1, OAS1, CHAF1B, DCAF7, RPL4, CTNNA2, SNX2, RANBP2, THADA, ABCF1, NUCB1, TPT1, PDLIM1, RHOA, PARP10, CAV1, PSMD3, DECR1, RALY, PLSCR1, SURF4, SERPINE1, TMOD3, NOP58, BBS9, PRPF4, UXT, MIF, PRKAR2A, SUGT1, PSEN1, ITGB6, RALA, KRT15, TKT, ALB, LAP3, GNB2, HBS1L, HNRNPH2, EIF2B4, YIPF6, RFC2, SMC1A, RPL27A, ASS1, PSMD13, HNRNPR, API5, PLS3, BUB3, DSG3, GFUS, GMPS, GALE, SPNS1, PANX1, MTPN, CTSD, DHX16, C8orf82, YWHAG, RPSA, HARS2, THBS1, PPME1, SAA1, PSME3, MARCKSL1, DKC1, STAT2, DNAJC2, RPS20, SLC35F2, GNB1L, MYL6, RPL14, GRK2, CAVIN1, LAD1, RCC1, RHEB, COPB2, CTSB, CTNND1, MTOR, SRSF3, HADHB, RPL18A, MARCKS, STX4, VTCN1, NAA15, VTA1, LIN7C, TCP11L1, GSTP1, EIF5, PSMB1, MYO6, MCM5, CD63, SLC39A14, CFAP47, BAG2, UFL1, STOML2, SLC6A6, DYNLL1, KLHL17, PKM, PFKP, S100A16, TUBB2A, KRT79, TXNRD1, ADSS2, RPL11, GNAI3, ACO1, EIF5B, RAB5C, ATP5F1C, NAMPT, PPP2R2A, ADAM10, HNRNPD, FAP, GLIPR2, PSMD1, THOC2, MDH1, NDUFAF3, SERPINB6, PRDX3, CDC37, GOLGA2, QSOX1, AKR1B1, PSMC4, CKAP5, APOE, CS, ALDH7A1, H1-0, SUCLG2, NAXE, SBSN, TIMP3, CORO1C, HSPA5, SLC44A1, OTUB1, TSNAXIP1, CNOT1, PAICS, CCDC6, ANXA1, PPWD1, MAGEA10, GSDME, TRIP13, CAP1, LEP, CDK5, GNE, PPP1R7, TFB2M, S100A14, PPP6C, TMEM109, COPZ1, DNAJC5, NCBP1, SYNGR2, PGAM5, SLC26A6, GALK2, STK26, RBBP4, EXOSC4, EIF4A2, CYB5R3, CTPS1, GNAO1, DCD, CLMP, GRB2, NDUFS2, MAP7D1, SF3B1, TXNIP, DMAC2L, DDX5, SLC44A2, ANXA3, CTSZ, CLTA, PXN, MAPK8, DYM, RPL28, FLOT2, GLRX3, ILK, PFKL, SEC24B, MYO1C, PSMA4, LYPLA2, STXBP3, TPM2, XPO1, CIT, SERPINB2, HDHD5, MYO9A, EPRS1, LGALS1, MAT2A, COPE, TINAGL1, NFKB1, ACP1, NACA, MYH10, PA2G4, FEM1B, COMMD9, THOC6, CAD, FAM91A1, IDH3B, PPP4C, PYGL, ELAVL1, PFDN5, RRBP1, RANBP1, EDIL3, SH3GLB1, ACAP2, ATP2B4, OAS2, TM9SF3, RTN3, HTT, TRIM23, USP42, EPHB4, RACK1, RAB12, NOP56, HMGA2, DMXL2, UTP4, SUPT5H, EIF3C, INTS7, TCERG1, HNRNPF, SPATS2L, USP39, ENO1, HEATR1, NUCLEOLIN, PCYT2, DENND2D, HTRA1, DDX17, SCRN1, GSN, TTI2, SCRIB, RAB13, RDH11, RBBP7, NRAS, C3, USP10, RPS24, ANXA7, CNDP2, ABI1, PSMD10, CLIP1, TRAPPC3, DDX39B, ESD, EIF2A, MATR3, ATXN10, H3C1, GALNT3, BAX, CD82, PDCD6IP, CKAP4, IMMT, ERBIN, PRPF40A, SRPX, COPA, PSMD5, AKAP9, ATIC, LAMA3, STK24, LRRC47, CCT5, RAC1, WDR11, CAPG, NUP43, VTN, NDUFA5, DCTN2, GOLGA7, RNH1, HSP90AB1, SEC22B, NARS1, EPB41L2, MCCC1, TIMM50, TEC, RAN, TUBB4A, SEC23A, LRRC59, IGSF8, ALDH1B1, ELP1, TBC1D2, EIF4B, CDH13, APOL2, CHN1, IFNGR1, ARPC1B, LUC7L3, BANF1, NTMT1, AP1B1, PTGES3, HIBCH, SLC30A1, FLII, TTLL12, ALDOC, TGOLN2, CLPP, ITGA3, PLOD2, TTYH3, FASN, DHX32, COL1A1, TPM1, DYNC1I2, MTA2, HSPG2, STK3, YES1, MAP1A, SLC12A4, RPL9, EVA1A, RPL13, PMPCA, CRYZ, COMT, COG2, PRPF19, PRNP, DAG1, DNAJB11, HLA-C, STAT3, MYADM, RPL24, MAL2, GMPPA, RPS8, PI4KA, HDAC2, FARS2, HAT1, SERINC3, RPL30, LAMC2, UPF1, GNA11, LAMP1, S100A9, LAMB2, USP15, SDCBP2, ATP6V0C, SDC4, PUS1, TWF1, ACOT9, IDH3A, TRIM25, AGTRAP, FKBP4, PTPRF, XRCC5, GSTZ1, LRRC40, RAB10, ACTR1A, KPNA2, GOLPH3, BMP1, RAB14, PFN2, POLD2, RAC2, PSMD12, PLK1, CCT6A, RPS6, PRKACB, PPP3CA, PMM2, TUBGCP2, COG1, RPS13, ACSL4, KIFBP, NUDT2, S100A11, NADK2, ARF5, DEK, SLC2A1, SLC24A4, DCPS, SRP68, PNKP, RRAS2, ARHGAP1, PGM1, NT5C3A, PDK1, KIDINS220, TXNL1, PDP1, RPL35A, H1-4, NME1, ENPP1, RAI14, PSMA5, ACTB, KPNB1, TSKU, HRNR, AHNAK, CD2AP, CPNE2, MBLAC2, TGM2, WASF2, ASCC3, H4C1, PTRH2, VAMP8, NIBAN2, QDPR, HGH1, HGS, TRIM22, ACBD3, RAP2B, THOP1, PLIN3, ACTA1, RRP9, PUS7, CTNNB1, ANXA8, CATSPER2, VIM, PUM1, GFPT1, GNA13, CCDC50, F3, TRMT6, PLD3, AP2B1, FKBP15, CD59, SAMD9, PRKDC, KRT17, HERC4, HSPA9, APRT, RFC4, TLN1, RACGAP1, ATP2A2, PDLIM5, NF1, SCARB1, TMEM43, TUBB6, LCN2, WTAP, HSD17B4, PTGR1, VRK1, PCK2, CSTA, MROH2B, MPST, SNTB2, GCN1, DYNC1LI2, PSMC3, PARP9, NCSTN, AP1M2, MVP, NONO, ALPP, CUL5, NPM1, NDUFS8, ADAM9, TPD52, EHD3, H1-2, SAR1A, RPL12, GYS1, WARS1, STUB1, DSG1, IGF2BP1, SQOR, QTRT1, GFM1, ACTG1, IQGAP1, PLOD1, LDHB, NRP1, VPS35, EXOC7, HP1BP3, SNRPA1, TXNDC17, KATNAL2, TOP2A, SMU1, NOLC1, HSDL2, OAS3, ST14, PTPMT1, BLVRB, SCAMP3, PTPN12, TRIP12, EIF3A, USP5, MAPK1, TNPO3, SEC16A, TM9SF1, UBQLN2, CDC42, FGFBP1, HTATIP2, PIGR, PSMG1, FRYL, TP53RK, PSME1, WDR1, TPBG, STRN, PSMD14, NIPSNAP2, ADAMTSL4, CASK, CCT2, NCAPG, CARS2, SF3A3, MCTS1, GLUD1, VAT1, U2AF2, ISG15, CD58, PDHA1, HSD17B12, IDH1, ZYX, SPAG9, TRIM21, COPG1, XPO6, RPL23, FASTKD4, SMARCD2, F2, DHX36, GBF1, RPS9, S100A6, RPL36, RPL27, FKBP5, SRPRA, AKR7A2, STX7, CNOT12, PODXL, EIF3K, KIF23, FLNB, TBCB, RAB8B, GAPVD1, RPP40, NDUFV1, B4GALT1, AZGP1, OCLN, CUL1, PPP4R1
